Paper: PMC8005822
Gene lists read by software from the paper's tables and supplementary files (Rummagene). Names were converted to human gene symbols, whatever the organism studied; row order is not kept.

Column: main.nxml--Gene
Caption: from 65°C to 95°C. All of the reactions were performed in triplicate. Chicken-specific primers (**Table 2**)  Primer sequences used for quantitative real-time PCRForward primerOASL1JAK1STAT1IFNAIFNBIFNAR1EIF2AK2RNASELCASP3CASP8CASP928S
Genes (10): STAT1, JAK1, IFNB1, CASP8, OASL, EIF2AK2, IFNAR1, RNASEL, CASP3, CASP9
